Gene lists read by software from the paper's tables and supplementary files (Rummagene). Names were converted to human gene symbols, whatever the organism studied; row order is not kept.

Genes (19): IL18, GADD45G, HPRT1, BCL2, BAX, CASP8, TET2, BAK1, CXCL2, GADD45A, TNFRSF1A, FADD, NPPB, CD68, BIRC3, CCL5, GADD45B, CASP10, NPPA
Column: ADVS-9999-e78748-s001.pdf-12-Name

Paper: PMC13748904
